Paper: PMC2945406
Source: Rummagene, which extracts columns of genes from supplementary tables. Genes are given as human symbols even where the study used another organism, and not in the table's order.

Column: v1.xml-Table_1-Genesymbol
Genes (35): CEP70 DNAJC10 CHIC1 GABPA CPD AZI2 DYNC2LI1 KTN1 BDP1 CDH23 FZD3 MBNL2 ABCA5 AKAP9 MANEA AKAP11 IFT80 GCC2 DMXL1 FAS MOB1B CEP135 BRWD1 CENPC GNPDA2 LIG4 ECHDC1 GK B3GNT5 ATRX ARID4A APC BAZ2B GOLGA4 COBLL1

Column: v1.xml-Table_1-Genesymbol_1
Genes (33): WDR17 ZNF141 ZNF605 TRIP11 RGPD5 SMCHD1 SLK NIPBL SENP7 RICTOR ZNF449 THAP2 POLK RB1CC1 SCAF11 MOB1B ZNF644 REV3L ZNF138 TMED5 TMEM106B ZBTB10 NPAT VPS13A MOSPD2 ZFYVE16 RBM41 TBC1D15 NDFIP2 SENP6 MON2 MPP7 PDIK1L

Column: v1.xml-Table_2-Gene_symbol
Genes (30): CHPT1 CDC37L1 ABCA5 AP1G1 MGAT2 MAPKAP1 MLEC LMAN1 EGFR LAMA3 ATP2B4 ARFIP1 GFM1 KCNN2 G3BP2 ARMCX3 MTMR9 ELL2 FGFRL1 AKAP1 DNAJB9 DNM1L ABHD2 ARID5B ADAM9 MKLN1 MAPK6 ANKRD27 DDAH1 MYO5C

Column: v1.xml-Table_2-Gene_symbol_1
Genes (28): TJP1 NFIB ZNF350 SLC30A5 TPD52 UBE2J1 SLC43A1 TSC22D1 RAB6C RNF14 PDLIM5 USP38 YWHAZ PAK1IP1 UAP1 SASH1 OSBP PITRM1 TRAPPC3 NDFIP2 PPFIBP2 RBM3 PKIB UBE2G1 NDRG1 ZBTB10 SELENOS SLC39A10

Column: v1.xml-Table_3-Gene_symbol
Genes (24): HERC6 SLC33A2 CARD14 CS HDAC3 BSCL2 COL9A2 CD59 CIT ARL3 GCHFR AGAP2 KIF21A ANXA11 ALDH4A1 GPD2 FLNA CPB1 MTHFD2L DAG1 BRAP KIAA1217 CROT CTNND1

Column: v1.xml-Table_3-Gene_symbol_1
Genes (23): PTPRE SEZ6L2 SLC35A3 THAP12 ICMT SFXN4 MIEF2 TMC5 TMEM9 SLC22A5 ST14 SERPINE1 SLC9A2 SLC35B2 SLC12A8 RGS17 PASK RPRD1A LAD1 PRDX5 SFRP1 TMEFF2 RAB3B
